Paper: PMC11779865 (part 3 of 3)
Source: Rummagene, which extracts columns of genes from supplementary tables. Genes are given as human symbols even where the study used another organism, and not in the table's order.

Column: 41467_2025_56441_MOESM3_ESM.xlsx-Supplementary_Data_12-Unnamed_6
Genes (2332): A2ML1, ABCA1, ABCA13, ABCA6, ABCA8, ABCC3, ABCC4, ABCC8, ABCC9, ABCG1, ABHD3, ABI3BP, ABLIM1, ABLIM3, ABR, ABTB2, ABTB3, ACACB, ACAP3, ACKR3, ACOT11, ACSBG1, ACSM5, ACSS1, ACSS3, ACTN1, ACVR1C, ADAM12, ADAM19, ADAM22, ADAM32, ADAMTS12, ADAMTS17, ADAMTS19, ADAMTS20, ADAMTS6, ADAMTS8, ADAMTS9, ADAMTSL1, ADAMTSL3, ADARB2, ADCY1, ADCY2, ADCY8, ADCYAP1R1, ADGRB1, ADGRG2, ADGRL3, ADGRV1, ADIPOR2, ADRA1A, ADRA1B, AFAP1, AFAP1L2, AFF1, AFF2, AFF3, AFG2A, AGAP1, AGBL1, AGBL3, AGBL4, AGFG2, AGMO, AGT, AHCTF1, AHCYL1, AHCYL2, AHNAK, AHR, AIM2, AJAP1, AK5, AK8, AK9, AKAP12, ALCAM, ALDH1A1, ALDH1A2, ALDH1L1, ALDH1L2, ALDH7A1, ALG14, ALK, AMER2, AMMECR1, AMOT, AMOTL1, AMPD3, AMPH, AMZ1, ANGPT1, ANGPT2, ANGPTL1, ANGPTL2, ANGPTL4, ANK1, ANK2, ANK3, ANKDD1A, ANKFN1, ANKH, ANKRD30BL, ANKRD55, ANKRD7, ANKS1B, ANLN, ANO2, ANO3, ANO4, ANO5, ANO6, ANOS1, ANTXR2, ANXA2, ANXA4, ANXA8L1, AOAH, APBA1, APBB1IP, APBB2, APCDD1, APLF, APOE, APOLD1, AQP4, AR, ARAP2, ARFGEF3, ARG2, ARHGAP10, ARHGAP11B, ARHGAP15, ARHGAP18, ARHGAP20, ARHGAP22, ARHGAP24, ARHGAP26, ARHGAP28, ARHGAP42, ARHGAP44, ARHGAP6, ARHGEF10, ARHGEF10L, ARHGEF17, ARHGEF26, ARHGEF28, ARHGEF3, ARHGEF4, ARHGEF6, ARID5B, ARK2C, ARL13B, ARL15, ARMC2, ARMC3, ARMH1, ARPP21, ARRB1, ARRDC3, ARSB, ARSG, ARSJ, ASB18, ASB3, ASCL1, ASIC1, ASIC2, ASIC4, ASPA, ASPM, ASTN2, ASXL3, ATAD2, ATCAY, ATF1, ATG10, ATG4C, ATOH8, ATP10B, ATP11C, ATP13A4, ATP13A5, ATP1A2, ATP1B1, ATP2B1, ATP8A2, ATP8B1, ATP9A, ATRNL1, AVEN, AXDND1, AXL, AZGP1, B2M, B3GALT5, B3GAT2, B3GLCT, B3GNT5, B4GALT6, BAALC, BACE2, BACH1, BACH2, BAG3, BARD1, BASP1, BAZ1A, BBOX1, BCAN, BCAR3, BCAS1, BCKDHB, BCL11A, BCL11B, BCL2, BCO1, BEND6, BEST3, BHLHE41, BICC1, BICDL1, BLM, BMAL2, BMP2, BMP2K, BMPER, BMPR1B, BNC2, BOC, BRCA1, BRCA2, BRINP1, BRINP2, BRINP3, BRIP1, BRMS1L, BTG2, C10orf90, C11orf58, C11orf65, C11orf96, C12orf56, C12orf60, C16orf95, C1QTNF7, C2CD2, C2orf92, C3orf70, C4orf36, C5, C8orf34, C9orf153, CA1, CA10, CA12, CA3, CA8, CAB39L, CABCOCO1, CABLES1, CACHD1, CACNA1A, CACNA1B, CACNA1C, CACNA1D, CACNA1E, CACNA2D1, CACNA2D3, CACNB2, CACNB4, CACNG2, CACNG4, CADM2, CADPS, CADPS2, CALB1, CALN1, CAMK1D, CAMK2D, CAMK2G, CAMK4, CAMKMT, CAP2, CARMIL1, CASP9, CASZ1, CATSPERE, CATSPERT, CAV1, CAV3, CBLB, CCDC102B, CCDC126, CCDC138, CCDC146, CCDC148, CCDC160, CCDC170, CCDC171, CCDC175, CCDC178, CCDC18, CCDC3, CCDC30, CCDC59, CCDC7, CCDC80, CCDC85A, CCN1, CCND1, CCND2, CCND3, CCNYL1, CCSER1, CCSER2, CD109, CD226, CD24, CD38, CD44, CD82, CD9, CD96, CD99, CDC14A, CDC25C, CDC42EP4, CDH10, CDH11, CDH12, CDH13, CDH18, CDH20, CDH4, CDH6, CDH7, CDH8, CDH9, CDHR3, CDIN1, CDK6, CDK8, CDKL5, CDKN2A, CDON, CDR2, CDYL2, CEACAM1, CEACAM8, CEBPD, CELF2, CELF4, CELF5, CEMIP, CEMIP2, CENPE, CENPP, CEP112, CEP128, CEP135, CEP152, CEP83, CERCAM, CFAP20DC, CFAP210, CFAP221, CFAP251, CFAP43, CFAP54, CFAP61, CFAP70, CFAP91, CFAP96, CFTR, CHD7, CHL1, CHN1, CHN2, CHODL, CHPT1, CHRM2, CHRM3, CHRM5, CHRNA7, CHST11, CHST15, CHST3, CHST7, CHST8, CHST9, CHSY3, CIP2A, CIT, CLDN11, CLEC16A, CLIC4, CLIP1, CLIP2, CLMN, CLMP, CLSTN2, CLTCL1, CLU, CLVS1, CLVS2, CLYBL, CMSS1, CMTM4, CMTM8, CNBD1, CNIH3, CNKSR2, CNKSR3, CNN3, CNR1, CNTLN, CNTN1, CNTN3, CNTN4, CNTN5, CNTN6, CNTNAP2, CNTNAP3, CNTNAP3B, CNTNAP4, CNTNAP5, COBL, COL11A1, COL14A1, COL20A1, COL21A1, COL22A1, COL23A1, COL25A1, COL27A1, COL28A1, COL4A1, COL4A2, COL4A3, COL4A4, COL4A5, COL4A6, COL5A2, COL5A3, COL9A1, COLEC12, COLGALT2, COMMD10, CORIN, CORO2B, CP, CPE, CPEB1, CPEB2, CPM, CPNE4, CPNE5, CPS1, CRACD, CRADD, CREB5, CREM, CRIM1, CRISPLD1, CRISPLD2, CROT, CRPPA, CRTAC1, CRY1, CRYAB, CRYBG3, CRYL1, CSDC2, CSF1, CSGALNACT1, CSMD1, CSMD2, CSMD3, CSPG4, CSRP2, CST3, CTDSPL, CTH, CTNNA2, CTNNA3, CTSH, CTTNBP2, CTXND1, CUBN, CUX2, CXADR, CYBRD1, CYP2J2, CYP4F12, CYP7B1, CYREN, CYRIB, CYSTM1, CYTH3, DAAM1, DAAM2, DAB1, DACH1, DACH2, DAPK1, DAPK2, DAPL1, DCC, DCDC1, DCHS2, DCLK1, DCLK2, DCT, DCX, DDAH1, DDIT4, DDR2, DDX3X, DDX60, DDX60L, DENND2B, DEPDC1B, DEPDC4, DEPTOR, DGKB, DGKG, DGKH, DHRS3, DHRS7B, DIAPH2, DIAPH3, DIO2, DIPK2A, DIRAS2, DISC1, DISP3, DIXDC1, DKK2, DKK3, DLC1, DLEU7, DLG2, DLGAP1, DLGAP2, DLL1, DLL3, DMD, DMGDH, DNAAF11, DNAAF4, DNAH12, DNAH6, DNAH7, DNAH9, DNAI3, DNAI4, DNAI7, DNAJC1, DNAJC6, DNAJC9, DNM3, DOCK11, DOCK2, DOCK5, DOCK7, DOCK8, DOCK9, DOK5, DOK6, DPF3, DPH6, DPP10, DPP6, DPY19L1, DPYD, DPYSL5, DRAM1, DRC11, DSCAM, DSCAML1, DSEL, DTHD1, DTNA, DTNBP1, DTWD2, DUSP10, DUSP16, DUSP18, DYNC1I1, DYNLRB2, EAF2, EBF1, ECE1, ECM2, ECT2, EDA, EDIL3, EDNRA, EDNRB, EEF1A1, EEF1AKMT1, EEF2, EEF2K, EEIG2, EEPD1, EFCAB11, EFCAB5, EFCAB6, EFEMP1, EFHD1, EFNA5, EFR3B, EGF, EGFR, EGLN3, EGR1, EHD1, EHHADH, EIF2AK3, ELAVL2, ELAVL4, ELF1, ELFN2, ELK3, ELL2, ELMO1, ELMOD1, ELN, ELOVL2, ELOVL6, EMC10, EML6, EMP1, ENKUR, ENOSF1, ENOX1, ENOX2, ENPP5, ENTPD1, ENTPD3, ENTREP1, ENTREP2, EPB41, EPB41L2, EPB41L3, EPB41L4A, EPB41L4B, EPCIP, EPHA3, EPHA4, EPHA5, EPHA6, EPHB1, EPHX1, EPN2, EPS15, EPS8, ERAP2, ERBB3, ERBB4, ERBIN, ERC2, ERI1, ERI2, ESR1, ESR2, ESRRG, ESYT2, ETNPPL, ETS1, ETV1, ETV6, EVA1C, EXPH5, EXT1, EYA1, EYA2, EYS, EZH2, EZR, F3, F5, F8, FA2H, FAAH2, FADS2, FAM107A, FAM107B, FAM110B, FAM117B, FAM124A, FAM133A, FAM135B, FAM151B, FAM162A, FAM171A1, FAM174B, FAM184B, FAM186A, FAM222A, FAM227B, FAM78B, FAM81A, FANCC, FANCI, FANK1, FAP, FAR2, FARP1, FAT1, FAT3, FAT4, FAU, FAXDC2, FBN1, FBN2, FBXL13, FBXL7, FBXO16, FBXO32, FBXO36, FBXW7, FCHSD2, FEM1C, FERMT1, FGD4, FGD6, FGF1, FGF12, FGF13, FGF14, FGF2, FGFR1, FGFR2, FGGY, FHDC1, FHIT, FIGN, FILIP1, FILIP1L, FIRRM, FKBP5, FLACC1, FLNA, FLNB, FLRT2, FLVCR2, FMN1, FMN2, FMNL3, FMO5, FN1, FNDC3B, FOCAD, FOS, FOXO1, FOXO3, FOXP2, FRAS1, FREM1, FREM2, FREM3, FRMD3, FRMD4A, FRMD4B, FRMD5, FRMD6, FRMPD3, FRMPD4, FSHR, FSIP1, FSIP2, FSTL4, FSTL5, FTCDNL1, FTH1, FTL, FUT9, FYB1, FYN, FZD6, GABBR2, GABRA2, GABRA3, GABRB1, GABRB2, GABRB3, GABRG1, GABRG2, GAD1, GADD45A, GADD45B, GADD45G, GALM, GALNT10, GALNT13, GALNT14, GALNT15, GALNT17, GALNT18, GALNT7, GALNT8, GALNT9, GALNTL6, GALR1, GAN, GAP43, GAPDH, GAREM1, GARNL3, GAS2, GAS7, GASK1B, GBE1, GBP2, GCLC, GCNT2, GDAP1, GEM, GEN1, GFAP, GFOD1, GFPT2, GFRA1, GHR, GINS3, GJA1, GLCCI1, GLCE, GLDN, GLI2, GLI3, GLIPR2, GLIS1, GLIS3, GLRA1, GLRB, GLUD1, GLUL, GLYATL2, GMDS, GMNN, GMPR, GNA14, GNAI1, GNAL, GNG12, GNG2, GNG4, GNG7, GPAM, GPC4, GPC5, GPC6, GPD2, GPHN, GPR135, GPR137C, GPR155, GPR156, GPR158, GPR176, GPR39, GPR75-ASB3, GPX3, GRAMD1C, GRAMD2B, GRB10, GREB1, GREB1L, GRIA1, GRIA2, GRIA3, GRIA4, GRID2, GRIK1, GRIK2, GRIK3, GRIN2A, GRIN2B, GRIP1, GRK3, GRK5, GRM1, GRM3, GRM5, GRM7, GRM8, GSG1L, GSN, GSTCD, GUCY1A1, GUCY1A2, GULP1, GXYLT2, GYG1, H1-0, H1-10, H2AC6, H2BC5, H3-3B, HAPLN1, HAS2, HAVCR2, HBG2, HCN1, HDAC9, HDX, HECW1, HECW2, HEG1, HELLS, HEPH, HERC6, HES1, HES4, HES5, HES6, HEY1, HEY2, HHAT, HHIP, HIF1A, HIF3A, HIP1, HIP1R, HIVEP2, HIVEP3, HK2, HLCS, HMCN1, HMGCLL1, HMGCS1, HMGN5, HNF4G, HNMT, HOMER1, HOMER2, HOPX, HPRT1, HPSE2, HRH1, HS3ST1, HS3ST2, HS3ST3A1, HS3ST4, HS3ST5, HS6ST2, HS6ST3, HSD11B1, HSD17B3, HSDL2, HSF2BP, HSP90B1, HSPA1A, HSPA8, HSPB1, HSPB8, HSPH1, HTR2C, HUNK, HYCC1, ICA1, ID1, ID2, ID3, ID4, IER2, IFI44, IFI44L, IFIT2, IFIT3, IFT56, IFT88, IGBP1, IGFBP5, IGFBP7, IGFN1, IGSF10, IGSF11, IGSF21, IGSF9B, IKZF2, IL12RB2, IL17D, IL1R1, IL1RAP, IL1RAPL1, IL1RAPL2, IL33, IL6R, ILDR2, IMMP2L, INKA2, INPP4B, INSYN2A, INSYN2B, INTS6, INVS, IQCH, IQCJ-SCHIP1, IQGAP1, IQGAP2, IQSEC1, IQSEC2, IQUB, IRAG1, IRS2, ISM1, ITGA2, ITGA6, ITGA7, ITGA8, ITGA9, ITGB4, ITGB5, ITGBL1, ITPKB, ITPR1, ITPR2, JADE1, JAKMIP1, JAM3, JAZF1, JCAD, JUN, JUNB, KALRN, KANK1, KAT2B, KATNAL2, KAZN, KCNAB1, KCNB2, KCNC2, KCND2, KCND3, KCNH1, KCNH5, KCNH7, KCNH8, KCNIP1, KCNIP3, KCNIP4, KCNJ16, KCNJ3, KCNJ6, KCNK10, KCNK2, KCNMA1, KCNMB4, KCNN2, KCNN3, KCNQ1, KCNQ3, KCNQ5, KCNS3, KCNT2, KCTD1, KCTD16, KCTD8, KCTD9, KHDRBS2, KHDRBS3, KIAA0319, KIAA0825, KIAA0930, KIAA1217, KIAA1671, KIF13A, KIF13B, KIF14, KIF15, KIF16B, KIF18B, KIF20B, KIF24, KIF26B, KIF3A, KIF6, KIRREL1, KIRREL3, KITLG, KIZ, KLF12, KLF13, KLF6, KLF7, KLF9, KLHDC8A, KLHL13, KLHL25, KLHL29, KLHL32, KLHL4, KLHL8, KLRC4-KLRK1, KLRD1, KLRG1, KNL1, KREMEN1, KSR2, KYAT1, L3MBTL3, L3MBTL4, LAMA1, LAMA2, LAMA4, LAMB1, LAMB4, LAMC1, LAMP3, LANCL2, LARP1B, LDB2, LDLR, LDLRAD3, LDLRAD4, LEKR1, LEPR, LGI1, LGR4, LGR5, LHFPL2, LHFPL3, LHFPL6, LIFR, LIMA1, LIMCH1, LIMD1, LIMK2, LIMS1, LIN7A, LIN9, LINGO2, LIPA, LIX1, LMCD1, LMF1, LMNTD1, LMO3, LMO7, LMOD1, LNX1, LONRF1, LONRF3, LOXL2, LPAR1, LPCAT2, LPL, LPP, LRAT, LRCH1, LRFN2, LRFN5, LRGUK, LRIG1, LRIG3, LRMDA, LRP1B, LRRC3B, LRRC4C, LRRC69, LRRC7, LRRC9, LRRK2, LRRN1, LRRN2, LRRTM3, LRRTM4, LRTM1, LRTM3, LSAMP, LTBP1, LURAP1L, LUZP2, LYPD1, LYPD6, LYRM4, LYVE1, MACROD2, MACROH2A2, MAFB, MAGI2, MAGI3, MAMDC2, MAML2, MAML3, MAMLD1, MAN1A1, MAN1C1, MAN2A1, MAOA, MAP1B, MAP1LC3B2, MAP2, MAP2K6, MAP3K1, MAP3K13, MAP3K14, MAP3K5, MAP7, MAPK4, MARVELD3, MASP1, MAST4, MAT2A, MATN2, MB21D2, MBP, MCC, MCF2L2, MCL1, MCTP1, MCU, MDFIC, MDGA2, MECOM, MED12L, MEF2C, MEGF10, MEGF11, MEGF9, MEIS1, MEP1B, MERTK, METTL25, METTL8, MFAP3, MFHAS1, MGAM, MGAT4C, MGLL, MGMT, MGST1, MID1, MIPEP, MIS18BP1, MITF, MKRN3, MKX, MLIP, MLLT3, MMD2, MMP16, MMP28, MMS22L, MN1, MNAT1, MND1, MOB3B, MOXD1, MPPED2, MRC1, MRC2, MRO, MROH8, MROH9, MRPL1, MRPL33, MSH4, MSN, MSRB3, MT-ATP6, MT-CO1, MT-CO2, MT-CO3, MT-CYB, MT-ND1, MT-ND2, MT-ND3, MT-ND4, MT-ND5, MT1A, MT2A, MT3, MTCL1, MTERF1, MTHFD1L, MTHFD2, MTHFD2L, MTSS1, MTUS1, MTUS2, MYBPC1, MYLIP, MYLK, MYO16, MYO1D, MYO1E, MYO5A, MYO5C, MYOF, MYOM1, MYRFL, MYRIP, MYT1, MYT1L, NAA11, NAALAD2, NAALADL2, NADK2, NALF1, NAMPT, NAV1, NAV2, NAV3, NCALD, NCAM2, NCAPG, NCAPG2, NCEH1, NCKAP5, NCOA7, NCOR2, NDST3, NDST4, NDUFAF2, NEB, NEBL, NEDD4, NEDD4L, NEDD9, NEGR1, NEK10, NEK11, NEK5, NELL1, NELL2, NETO1, NETO2, NEURL1B, NEXMIF, NEXN, NFASC, NFATC2, NFE2L3, NFIA, NFKBIA, NHS, NHSL1, NHSL2, NIBAN1, NIBAN2, NID1, NIM1K, NIN, NKAIN1, NKAIN2, NKAIN3, NKD1, NLGN1, NLGN4X, NLGN4Y, NLN, NMB, NMD3, NME9, NMNAT2, NMNAT3, NNMT, NOS1AP, NOSTRIN, NOVA1, NOX4, NPAS2, NPAS3, NPL, NPSR1, NR2F1, NR3C2, NR4A3, NR5A2, NR6A1, NRCAM, NRG1, NRG3, NRP1, NRP2, NRSN1, NRXN1, NRXN3, NSG2, NT5DC1, NT5DC3, NTM, NTN1, NTN4, NTNG1, NTRK2, NUAK1, NUDT4, NUF2, NUMB, NUP210L, NUSAP1, NWD1, NXN, NXPH1, NYAP2, OGFRL1, OLFM2, OLIG1, OLIG2, OPCML, OPHN1, OR2L13, OR4N2, OSBPL10, OSBPL11, OSBPL1A, OSBPL3, OSBPL6, OSGIN2, OSMR, OTOGL, OXR1, OXTR, P2RX7, P2RY12, P2RY14, P3H2, P4HA1, P4HA3, PACRG, PADI2, PAK1, PAK3, PAK5, PALLD, PALM2AKAP2, PALMD, PAM, PAMR1, PAPLN, PAPPA, PAPPA2, PAPSS2, PAQR3, PAQR8, PARD3, PARD3B, PARP14, PARP8, PARP9, PARPBP, PARVA, PATJ, PATL2, PBX3, PBXIP1, PCBP3, PCDH10, PCDH11X, PCDH11Y, PCDH15, PCDH17, PCDH19, PCDH7, PCDH9, PCED1B, PCGF5, PCLO, PCSK2, PCSK5, PCSK6, PCTP, PCYT1B, PDE10A, PDE1A, PDE1C, PDE3A, PDE3B, PDE4B, PDE4D, PDE7B, PDE8A, PDE8B, PDGFC, PDGFD, PDGFRA, PDGFRB, PDK3, PDK4, PDLIM3, PDLIM5, PDZD2, PDZRN3, PDZRN4, PEBP4, PELI1, PER3, PEX5L, PEX7, PFKFB3, PGCKA1, PGM2L1, PHACTR1, PHACTR2, PHACTR3, PHEX, PHKA1, PHKG1, PHLDA1, PHYHD1, PI16, PID1, PIGC, PIGK, PIGX, PIK3C2G, PIK3R1, PIP4K2A, PIP5K1B, PIR, PITPNC1, PITPNM2, PIWIL4, PKIA, PKIB, PKNOX2, PKP4, PLA2G4A, PLAAT1, PLAGL1, PLB1, PLCB1, PLCB4, PLCE1, PLCG2, PLCH1, PLCL1, PLCL2, PLCXD3, PLD5, PLEKHA5, PLEKHA6, PLEKHA7, PLEKHG1, PLEKHH2, PLGRKT, PLOD2, PLP1, PLPP1, PLPP4, PLPPR1, PLPPR4, PLPPR5, PLS1, PLS3, PLSCR1, PLTP, PLXDC2, PLXNA2, PLXNA4, PLXNC1, PMP2, PMP22, POLN, POLQ, POLR2F, PON2, POU2F2, PPARG, PPARGC1A, PPFIA2, PPFIBP1, PPFIBP2, PPIE, PPIL6, PPM1D, PPM1E, PPM1H, PPM1K, PPM1L, PPP1R14C, PPP1R16B, PPP1R42, PPP2R2B, PPP2R5A, PPP4R4, PRAG1, PRDM16, PRDM5, PRDM6, PRELID2, PREX1, PREX2, PRICKLE1, PRICKLE2, PRIM2, PRKAG2, PRKAR2B, PRKCB, PRKCE, PRKCH, PRKCQ, PRKD1, PRKG1, PRKG2, PRKX, PRLHR, PROCR, PROM1, PROS1, PROX1, PRR16, PRR5L, PRRX1, PRSS23, PRSS48, PRUNE2, PSMA1, PTBP3, PTCH1, PTCH2, PTCHD1, PTGDS, PTMA, PTN, PTPDC1, PTPN13, PTPN14, PTPN7, PTPN9, PTPRD, PTPRE, PTPRG, PTPRJ, PTPRK, PTPRM, PTPRN2, PTPRO, PTPRQ, PTPRS, PTPRT, PTPRZ1, PXDNL, PXYLP1, PYGL, QTMAN, RAB27A, RAB27B, RAB31, RAB3C, RAB3IP, RAD18, RAD51B, RAI14, RALGPS2, RALYL, RANBP17, RANBP3L, RAP1GAP2, RAPGEF4, RAPGEF5, RARB, RARRES1, RASAL2, RASD1, RASGEF1B, RASGEF1C, RASGRF1, RASGRF2, RASGRP1, RASL10A, RASL12, RASSF2, RASSF4, RASSF8, RAVER2, RBBP7, RBBP8, RBFOX1, RBKS, RBMS1, RBMS3, RBPJ, RBPMS, RCAN2, RCN1, REDIC1, REEP3, RELL1, RELN, REPS2, RERG, RERGL, RETREG1, RFC3, RFLNA, RFTN1, RFX2, RFX4, RGCC, RGL1, RGMA, RGMB, RGR, RGS17, RGS20, RGS6, RGS7, RGS7BP, RGS9, RHBDD1, RHBDL2, RHBDL3, RHOB, RHOBTB1, RHOJ, RHOU, RHPN2, RICTOR, RIDA, RIGI, RIMS1, RIMS2, RIN3, RIPK2, RIPOR2, RIT2, RMDN2, RND3, RNF103-CHMP3, RNF125, RNF144A, RNF144B, RNF150, RNF152, RNF182, RNF19A, RNF212B, RNF220, RNF6, RNLS, ROBO1, ROBO2, ROR1, RORB, RPE65, RPH3A, RPL10, RPL11, RPL13, RPL13A, RPL14, RPL18, RPL19, RPL23, RPL24, RPL27A, RPL28, RPL29, RPL3, RPL32, RPL34, RPL36, RPL38, RPL39, RPL6, RPL7A, RPL8, RPLP0, RPLP1, RPLP2, RPS11, RPS12, RPS13, RPS14, RPS15, RPS18, RPS19, RPS2, RPS21, RPS23, RPS24, RPS25, RPS27A, RPS4X, RPS5, RPS6, RPS6KA2, RPS6KA3, RPS6KA6, RPS8, RRAS2, RREB1, RRM2, RSAD2, RSU1, RTKN2, RTN1, RTN4IP1, RTTN, RUNDC3B, RUNX1, RUNX2, RYBP, RYR1, RYR3, SAMD12, SAMD13, SAMD3, SAMD4A, SAMD5, SAMHD1, SASH1, SAT1, SATB2, SCAMP5, SCARA3, SCD, SCD5, SCFD2, SCG3, SCGB2B2, SCLT1, SCML2, SCN1A, SCN2A, SCN3A, SCN7A, SCN9A, SCUBE2, SDC2, SDC4, SDK1, SEC14L2, SEC24D, SEL1L3, SELENOP, SELL, SEMA3A, SEMA3C, SEMA3D, SEMA4B, SEMA4D, SEMA5A, SEMA5B, SEMA6A, SEMA6D, SERINC5, SERPINE1, SERPINI2, SERTAD2, SESN1, SESN3, SETBP1, SEZ6, SEZ6L, SFMBT1, SFMBT2, SFRP2, SFRP4, SFXN5, SGCD, SGCG, SGCZ, SGIP1, SGK1, SGO2, SGSM1, SH3D19, SH3GL2, SH3GL3, SH3KBP1, SH3PXD2B, SH3RF1, SH3RF3, SHANK2, SHC3, SHD, SHISA6, SHISA9, SHLD1, SHLD2, SHOC1, SHROOM3, SHROOM4, SHTN1, SIDT1, SIMC1, SINHCAF, SIPA1L1, SIPA1L2, SIRT2, SKAP2, SLAIN1, SLC12A2, SLC13A3, SLC14A1, SLC14A2, SLC15A2, SLC16A10, SLC16A2, SLC16A7, SLC16A9, SLC1A1, SLC1A2, SLC1A3, SLC1A4, SLC20A2, SLC22A3, SLC24A2, SLC24A3, SLC24A4, SLC25A18, SLC25A21, SLC25A33, SLC25A43, SLC25A48, SLC27A6, SLC28A1, SLC2A13, SLC2A3, SLC2A9, SLC30A10, SLC35D4, SLC35F1, SLC35F3, SLC35F4, SLC35G2, SLC38A1, SLC38A2, SLC39A11, SLC39A14, SLC41A2, SLC44A3, SLC44A5, SLC4A10, SLC4A4, SLC4A7, SLC4A8, SLC5A11, SLC6A11, SLC7A11, SLC7A14, SLC7A2, SLC8A1, SLC8A3, SLC8B1, SLC9A9, SLC9B1, SLCO1A2, SLCO1C1, SLCO3A1, SLCO5A1, SLCO6A1, SLF1, SLIT1, SLIT2, SMAD3, SMAD9, SMARCA2, SMC4, SMOC1, SMPD3, SMS, SMYD3, SNAP25, SNAP91, SNCA, SNCAIP, SNED1, SNTA1, SNTB1, SNTB2, SNTG1, SNX22, SNX31, SNX9, SORBS1, SORBS2, SORCS1, SORCS2, SORCS3, SORL1, SOX11, SOX4, SOX5, SOX6, SOX8, SOX9, SPAG1, SPAG16, SPARC, SPARCL1, SPATA17, SPATA22, SPATA6, SPATA6L, SPATA9, SPATS2L, SPC25, SPDYA, SPESP1, SPHKAP, SPMIP2, SPOCK1, SPOCK3, SPON1, SPP1, SPRED1, SPRED2, SPSB1, SPSB4, SPTLC3, SRBD1, SRCIN1, SRGAP2B, SRGN, SRP14, SRPX, SRPX2, SRRM3, SRRM4, SSBP2, SSH2, SSPN, SSTR2, SSUH2, ST18, ST3GAL1, ST3GAL6, ST6GAL1, ST6GAL2, ST6GALNAC3, ST6GALNAC5, ST8SIA1, ST8SIA4, ST8SIA5, STAB2, STAMBPL1, STARD13, STARD9, STAT1, STIM1, STK17A, STK17B, STK3, STK32A, STK32B, STK38L, STMN2, STOM, STON1-GTF2A1L, STON2, STOX1, STOX2, STPG2, STRBP, STUM, STXBP5L, STXBP6, SUCLG2, SUGCT, SULF1, SUMF1, SUSD1, SUSD4, SUSD5, SVIL, SVOP, SYBU, SYCP2L, SYCP3, SYK, SYN2, SYN3, SYNDIG1, SYNE2, SYNPO2, SYNPR, SYT1, SYT14, SYT16, SYT2, SYT6, SYT9, SYTL2, SYTL4, TACC2, TACR1, TAF3, TAF4B, TAFA1, TAFA2, TBC1D1, TBC1D10A, TBC1D12, TBC1D2B, TBC1D4, TBC1D8, TBC1D9, TBL1X, TBXAS1, TCF12, TCF7L1, TCIM, TDRD5, TEK, TENM1, TENM2, TENM3, TENM4, TENT5A, TESK2, TET1, TEX14, TEX9, TF, TFCP2L1, TFDP2, TFPI, TGFB2, TGFBR3, THRB, THSD4, THSD7B, TIAM1, TIGAR, TIMP3, TIMP4, TIPARP, TIPE3, TJP2, TLE1, TLE4, TLL1, TLL2, TLN2, TLR4, TMC1, TMCC3, TMED3, TMEFF2, TMEM108, TMEM117, TMEM131L, TMEM132B, TMEM132C, TMEM132D, TMEM144, TMEM150C, TMEM163, TMEM164, TMEM178A, TMEM179, TMEM232, TMEM38A, TMEM38B, TMEM45A, TMEM47, TMEM63A, TMEM65, TMOD1, TMSB4X, TMTC1, TMTC2, TMX4, TNC, TNFRSF19, TNFRSF21, TNIK, TNK2, TNR, TNRC6A, TNS3, TOGARAM2, TOX, TOX2, TOX3, TP53TG5, TPCN1, TPD52, TPD52L1, TPK1, TPM1, TPP2, TPRG1, TPST1, TPT1, TPTE2, TRAF3, TRAK1, TRAK2, TRANK1, TRDN, TRHDE, TRIM5, TRIM9, TRMT9B, TRPC3, TRPC4, TRPC6, TRPM3, TSC22D1, TSGA10, TSHR, TSHZ2, TSHZ3, TSPAN12, TSPAN5, TSPAN9, TSPYL2, TTC23L, TTC29, TTC39B, TTC39C, TTC6, TTF1, TTLL7, TTN, TTPA, TTYH2, TUBA1A, TUBA1C, TUSC3, TWSG1, TXNIP, UACA, UBASH3B, UBC, UBE2E2, UBE3D, UBL3, UBTD1, UCK2, UGCG, UGDH, UGT8, ULK4, UMAD1, UNC13B, UNC13C, UNC5C, UNC5D, UNC79, UNC80, UPP2, USH1C, USP43, USP53, UST, UTRN, VAT1L, VAV3, VCAM1, VCAN, VCL, VEPH1, VIM, VIPR2, VOPP1, VRK1, VSIR, VSTM2B, VSTM4, VWA3B, VWC2, VWC2L, WARS2, WASF1, WASF3, WBP2NL, WDFY2, WDR25, WDR49, WDR93, WIPF1, WLS, WNK2, WNK3, WNT2B, WNT3, WNT5B, WSCD1, WWC1, WWC2, WWOX, WWTR1, XG, XKR4, XRCC4, XYLT1, YAP1, YBX3, YPEL2, ZBED3, ZBTB20, ZBTB7C, ZC3H12B, ZC3HAV1, ZC4H2, ZCCHC24, ZCWPW2, ZDHHC14, ZEB1, ZEB2, ZFAND5, ZFP36, ZFP36L1, ZFP36L2, ZFP64, ZFPM2, ZFYVE16, ZFYVE28, ZGRF1, ZMAT4, ZNF124, ZNF19, ZNF33B, ZNF365, ZNF385D, ZNF407, ZNF423, ZNF487, ZNF521, ZNF536, ZNF618, ZNF626, ZNF675, ZNF749, ZNF75D, ZNF804A, ZNF804B, ZNRF2, ZNRF3, ZSCAN5A, ZSWIM6

Column: 41467_2025_56441_MOESM3_ESM.xlsx-Supplementary_Data_14-Supplementary_Data_14_WGCNA_gene_modules
Genes (1665): A2M, ABCB1, ABCF1, ABL1, ACOT12, ACSF3, ACTA2, ACTB, ACTR3B, ACVR1B, ACVR1C, ACVR2A, ACY1, ADA, ADAM12, ADGRE1, ADH1A, ADH1C, ADH6, ADM, ADORA2A, AFDN, AIRE, AKAP1, AKR1C4, AKT1, AKT2, AKT3, ALCAM, ALDOA, ALDOC, ALK, ALKBH2, ALKBH3, AMBP, AMER1, AMH, ANGPT1, ANGPT2, ANGPTL4, ANKRD28, ANLN, ANP32B, ANXA1, APC, APH1B, API5, APLNR, APOA1, APOA2, APOA4, APOC2, APOC3, APOE, APOL6, APOM, APP, AQP9, AR, ARG2, ARID1A, ARID1B, ARID2, ARMH3, ARNT, ARNT2, ASCL1, ASL, ASNS, ASPA, ASPNAT, ASXL1, ATF1, ATF2, ATF3, ATG10, ATG12, ATG16L1, ATG5, ATG7, ATM, ATOX1, ATP11C, ATP2A2, ATP5F1D, ATP5ME, ATR, ATRX, AURKA, AURKB, AXIN1, AXIN2, AXL, B2M, BAD, BAG1, BAGE, BAIAP3, BAMBI, BAP1, BATF, BATF3, BAX, BBC3, BBS1, BCAT1, BCL10, BCL2, BCL2A1, BCL2L1, BCL6, BCL6B, BCOR, BDNF, BID, BIRC3, BIRC5, BIRC7, BLK, BLM, BLNK, BLVRA, BMI1, BMP2, BMP4, BMP5, BMP6, BMP7, BMP8A, BMPR1B, BNIP3, BNIP3L, BRAF, BRCA1, BRCA2, BRD2, BRD3, BRD4, BRD7, BRIP1, BST1, BST2, BTK, BTLA, C1QA, C1QB, C1QBP, C1R, C1S, C2, C3, C3AR1, C4BPA, C5, C5AR1, C6, C7, C8A, C8G, C9, CACNA1C, CACNA1D, CACNA1E, CACNA1G, CACNA1H, CACNA2D1, CACNA2D2, CACNA2D3, CACNA2D4, CACNB2, CACNB3, CACNB4, CACNG1, CACNG4, CALML3, CALML5, CAMK2B, CAPN2, CARD11, CARD9, CASP1, CASP10, CASP12, CASP3, CASP7, CASP8, CASP9, CBL, CBLC, CCL13, CCL15, CCL16, CCL18, CCL19, CCL2, CCL20, CCL21, CCL22, CCL25, CCL3, CCL3L1, CCL4, CCL5, CCL7, CCL8, CCNA1, CCNA2, CCNB1, CCNB3, CCND1, CCND2, CCND3, CCNE1, CCNE2, CCR1, CCR4, CCR5, CCR6, CCR7, CCR9, CCRL2, CD14, CD160, CD163, CD164, CD180, CD19, CD1A, CD1B, CD1C, CD1D, CD1E, CD2, CD200, CD207, CD209, CD22, CD24, CD244, CD247, CD27, CD274, CD276, CD28, CD300A, CD33, CD34, CD36, CD37, CD38, CD3D, CD4, CD40, CD44, CD46, CD47, CD48, CD5, CD53, CD55, CD58, CD59, CD63, CD68, CD69, CD7, CD74, CD79A, CD80, CD81, CD83, CD84, CD86, CD8A, CD8B, CD9, CD96, CD99, CDC14A, CDC14B, CDC20, CDC25A, CDC25B, CDC25C, CDC6, CDC7, CDH1, CDH11, CDH2, CDH3, CDH5, CDK1, CDK2, CDK4, CDK6, CDKN1A, CDKN1B, CDKN1C, CDKN2A, CDKN2B, CDKN2C, CDKN2D, CEACAM3, CEBPA, CEBPB, CEBPE, CENPF, CEP55, CES3, CFB, CFD, CFI, CFP, CGAS, CHEK1, CHEK2, CHIT1, CHUK, CIC, CKLF, CLCF1, CLEC14A, CLEC4A, CLEC4E, CLEC5A, CLEC7A, CLU, CMKLR1, CMTM4, CMTM6, CNOT2, CNTFR, COL11A1, COL11A2, COL17A1, COL1A1, COL1A2, COL24A1, COL27A1, COL2A1, COL3A1, COL4A4, COL4A5, COL4A6, COL5A1, COL5A2, COL6A3, COLEC12, COX4I1, COX5B, COX6A1, COX6B1, COXFA4L2, CPSF7, CR1, CRABP2, CREB1, CREB3L1, CREB3L4, CREB5, CREBBP, CSF1, CSF1R, CSF2RB, CSF3, CSF3R, CST2, CT45A1, CTAG1B, CTAGE1, CTCFL, CTNNB1, CTSH, CTSL, CTSS, CTSW, CUL1, CX3CL1, CX3CR1, CXADR, CXCL1, CXCL10, CXCL11, CXCL12, CXCL13, CXCL14, CXCL16, CXCL2, CXCL5, CXCL8, CXCL9, CXCR2, CXCR4, CXCR5, CXCR6, CXXC4, CXXC5, CYBB, CYFIP2, CYLD, CYP19A1, CYP4A11, CYP4A22, CYP8B1, DAB2, DACH2, DAXX, DDB2, DDIT3, DDIT4, DEFB1, DEFB134, DEPTOR, DGLUCY, DIPK2B, DKK1, DLL1, DLL3, DLL4, DMBT1, DNAJC14, DNMT1, DNMT3A, DOCK9, DPP4, DSP, DST, DTX1, DTX3, DTX3L, DTX4, DUOX1, DUSP1, DUSP10, DUSP4, DUSP5, DUSP6, DUSP8, E2F1, E2F3, E2F4, E2F5, EBI3, ECSIT, EDN1, EFNA1, EFNA2, EFNA3, EFNA5, EGF, EGFR, EGR1, EGR2, EHHADH, EIF2AK2, EIF2B4, EIF4EBP1, EIF5AL1, ELANE, ELK1, ELMO1, ELOB, ENDOG, ENG, ENO1, ENTPD1, EOMES, EP300, EPHA2, EPM2AIP1, EPO, EPOR, ERBB2, ERCC2, ERCC3, ERCC6, ERG, ERO1A, ESR1, ESR2, ETS1, ETS2, ETV1, ETV4, ETV7, EWSR1, EXO1, EYA1, EZH2, F13A1, F2RL1, FAAP24, FADD, FAM124B, FANCA, FANCB, FANCC, FANCE, FANCF, FANCG, FANCL, FAP, FAS, FASLG, FBP1, FBXW7, FCER1G, FCGR1A, FCGR2A, FCGR2B, FCGR3A, FCGR3B, FCGRT, FCN1, FCRL2, FEN1, FEZ1, FGF1, FGF11, FGF12, FGF13, FGF14, FGF17, FGF18, FGF19, FGF2, FGF20, FGF21, FGF22, FGF23, FGF3, FGF4, FGF5, FGF7, FGF8, FGF9, FGFR1, FGFR2, FGFR3, FGFR4, FH, FLG, FLNA, FLNB, FLNC, FLT1, FLT3, FLT3LG, FN1, FOLH1, FOS, FOSL1, FOXA2, FOXC1, FOXJ1, FOXL2, FOXM1, FOXO4, FPR1, FPR3, FST, FSTL3, FUBP1, FUT4, FUT5, FUT8, FYN, FZD1, FZD2, FZD3, FZD4, FZD5, FZD6, FZD7, FZD8, G6PD, GABPA, GADD45A, GADD45B, GADD45G, GADL1, GAS1, GATA1, GATA2, GATA3, GBP1, GBP2, GBP4, GDF15, GDF6, GHR, GIMAP4, GIMAP6, GLI1, GLI3, GLS, GLUD1, GLUL, GMIP, GNA11, GNAQ, GNAS, GNG12, GNG4, GNG7, GNLY, GOT1, GOT2, GPC4, GPI, GPR160, GPSM3, GPT, GPX1, GPX4, GRB2, GRIA3, GRIN1, GRIN2A, GRIN2B, GSK3B, GTF2H3, GTF3C1, GUSB, GZMB, GZMH, GZMM, H2AX, H3-3A, H3-5, H3C10, H3C2, H3C8, HACD2, HAMP, HAVCR2, HCK, HDAC1, HDAC10, HDAC11, HDAC2, HDAC3, HDAC4, HDAC5, HDAC6, HELLS, HERC6, HES1, HES5, HEY1, HGF, HHEX, HHIP, HIF1A, HK1, HK2, HLA-A, HLA-B, HLA-C, HLA-DMA, HLA-DMB, HLA-DOA, HLA-DOB, HLA-DPA1, HLA-DPB1, HLA-DQA1, HLA-DQA2, HLA-DQB1, HLA-DRA, HLA-DRB3, HLA-DRB4, HLA-DRB5, HLA-E, HLA-F, HLA-G, HMGA1, HMGA2, HMGB1, HMGN5, HNF1A, HOXA10, HOXA11, HOXA9, HPRT1, HRAS, HSD11B1, HSD17B8, HSP90B1, HSPA1A, HSPA2, HSPA6, HSPB1, IBSP, ICAM1, ICAM2, ICAM3, ICAM4, ICAM5, ICOS, ICOSLG, ID1, ID2, ID4, IDH1, IDH2, IER3, IFI16, IFI27, IFI35, IFI6, IFIH1, IFIT1, IFIT2, IFIT3, IFITM1, IFITM2, IFNA1, IFNA17, IFNA2, IFNA7, IFNAR1, IFNAR2, IFNGR1, IFNGR2, IFNL1, IFNL2, IFT70A, IGF1, IGF1R, IGF2R, IGFBP3, IGLL1, IHH, IKBKB, IKBKE, IKBKG, IL10RA, IL11RA, IL12A, IL12RB1, IL13, IL13RA1, IL13RA2, IL15RA, IL16, IL17B, IL17RA, IL17RB, IL18, IL18R1, IL18RAP, IL1A, IL1B, IL1R1, IL1R2, IL1RAP, IL20RA, IL20RB, IL21R, IL23A, IL23R, IL24, IL25, IL26, IL27, IL2RA, IL2RB, IL2RG, IL3, IL32, IL33, IL34, IL36R, IL3RA, IL4, IL4R, IL5RA, IL6R, IL6ST, IL7R, ILF3, INHBA, INHBB, INPP5D, IRAK1, IRAK2, IRAK3, IRAK4, IRF1, IRF2, IRF3, IRF4, IRF5, IRF7, IRF8, IRF9, IRGM, IRS1, ISG15, ISG20, ITCH, ITGA1, ITGA2, ITGA2B, ITGA3, ITGA4, ITGA5, ITGA6, ITGA7, ITGA8, ITGA9, ITGAE, ITGAL, ITGAM, ITGAV, ITGAX, ITGB1, ITGB2, ITGB3, ITGB4, ITGB6, ITGB7, ITGB8, ITK, ITPK1, JADE1, JAG1, JAG2, JAK1, JAK2, JAK3, JAM3, JUN, JUNB, JUP, KAT2B, KDM5C, KDM6A, KDR, KEAP1, KIF2C, KIR2DL1, KIR2DS2, KIR2DS3, KIR3DL2, KIT, KITLG, KLF4, KLRC2, KLRD1, KLRG1, KLRK1, KMT2C, KMT2D, KRAS, KRT1, KRT10, KRT14, KRT17, KRT18, KRT5, KRT6B, KRT7, KYAT1, L1CAM, LAG3, LAIR1, LAIR2, LAMA1, LAMA3, LAMA5, LAMB3, LAMB4, LAMC2, LAMC3, LAMP1, LAMP2, LAMP3, LAT, LCK, LCOR, LCP1, LDHA, LDHB, LEF1, LEFTY1, LEFTY2, LEPR, LFNG, LGALS3, LGALS9, LGR5, LIF, LIFR, LIG4, LILRA1, LILRA3, LILRA4, LILRA5, LILRB1, LILRB2, LILRB3, LILRB4, LOXL2, LRP1, LRP2, LRP5, LRP6, LRRN3, LTA, LTB, LTBP1, LTBR, LTF, LY6E, LY86, LY96, LYN, LYZ, MAD2L2, MAF, MAGEA1, MAGEA12, MAGEA3, MAGEA4, MAGEC1, MAGEC2, MAML2, MAP2K1, MAP2K2, MAP2K4, MAP2K6, MAP3K1, MAP3K12, MAP3K13, MAP3K14, MAP3K20, MAP3K5, MAP3K7, MAP3K8, MAP4K2, MAPK1, MAPK10, MAPK11, MAPK12, MAPK14, MAPK3, MAPK8, MAPK8IP1, MAPK8IP2, MAPK9, MAPKAPK2, MAPT, MASP1, MASP2, MAVS, MBL2, MBNL1, MBNL3, MCAM, MCAT, MCL1, MCM2, MCM4, MCM5, MCM7, MDC1, MDM2, MDM4, ME2, MECOM, MED12, MEF2C, MEFV, MELK, MEN1, MERTK, MET, MFGE8, MFNG, MGMT, MIA, MIB1, MICA, MICB, MIF, MKI67, MLF1, MLH1, MLLT3, MLPH, MME, MMP11, MMP7, MMP9, MMRN2, MNAT1, MNX1, MPL, MPO, MPPED1, MR1, MRC1, MRE11, MRM2, MRPL19, MS4A2, MS4A4A, MS4A6A, MSH2, MSH6, MSR1, MSRB2, MST1R, MTF1, MTF2, MTOR, MUC1, MUC4, MUTYH, MX1, MXI1, MYB, MYBL2, MYC, MYCN, MYCT1, MYD88, NANOG, NASP, NAT1, NBN, NCAM1, NCF4, NCOR1, NCOR2, NCR1, NDC1, NDC80, NDUFA1, NDUFA11, NDUFA12, NDUFA13, NDUFA2, NDUFA3, NDUFA6, NDUFA7, NDUFB1, NDUFB10, NDUFB11, NDUFB4, NDUFB7, NDUFB8, NDUFS7, NDUFS8, NECTIN1, NECTIN2, NEFL, NEIL1, NF1, NF2, NFAM1, NFATC1, NFATC2, NFATC3, NFATC4, NFE2L2, NFIL3, NFKB1, NFKB2, NFKBIA, NFKBIE, NFKBIZ, NGF, NGFR, NID2, NKD1, NKG7, NKX2-1, NLRC5, NLRP3, NOD1, NOD2, NODAL, NOG, NOS1, NOS2, NOS3, NOTCH1, NOTCH2, NOTCH3, NOX1, NPM1, NPM2, NR3C1, NR4A1, NR4A3, NRAS, NRDE2, NRP1, NSD1, NSD2, NSD3, NT5E, NTF3, NTHL1, NTRK1, NTRK2, NUF2, NUMBL, NUP107, NUPR1, OAS1, OAS2, OAS3, OASL, OAT, OAZ1, OLFML2B, OLR1, OPN3, ORC6, OSM, OTC, P2RY13, P4HA1, P4HA2, PAK3, PAK5, PALMD, PARP12, PARP4, PARP9, PAX3, PAX5, PAX8, PBK, PBRM1, PBX1, PBX3, PC, PCK1, PCK2, PCNA, PDCD1, PDCD1LG2, PDGFA, PDGFB, PDGFC, PDGFD, PDGFRA, PDGFRB, PDK1, PDPN, PDZK1IP1, PEBP1, PECAM1, PF4, PFKFB3, PFKM, PGF, PGM2, PGPEP1, PGR, PHF6, PHGDH, PIAS4, PIK3CA, PIK3CB, PIK3CD, PIK3CG, PIK3R1, PIK3R2, PIK3R3, PIK3R5, PIM1, PIN1, PITX2, PKM, PKMYT1, PLA1A, PLA2G10, PLA2G2A, PLA2G3, PLA2G4A, PLA2G4C, PLA2G4E, PLA2G4F, PLA2G5, PLA2G6, PLAT, PLAU, PLAUR, PLCB1, PLCB4, PLCE1, PLCG2, PLD1, PLK1, PLOD2, PMAIP1, PMCH, PML, PMS2, PNMA1, PNOC, POLB, POLD1, POLE2, POLR1B, POLR1G, POLR2A, POLR2D, POLR2H, POLR2J, POU2AF1, POU2F2, POU5F1, PPARG, PPARGC1A, PPARGC1B, PPBP, PPL, PPP2CB, PPP2R2B, PPP2R2C, PPP2R3A, PPP3CA, PPP3CB, PPP3CC, PPP3R1, PPP3R2, PRC1, PRDM1, PRDX5, PRF1, PRG2, PRKAA2, PRKACA, PRKACB, PRKACG, PRKAR1B, PRKAR2A, PRKAR2B, PRKCA, PRKCB, PRKCD, PRKCE, PRKCG, PRKDC, PRKX, PRL, PRLR, PRM1, PRMT8, PROM1, PRR5, PRUNE1, PSAT1, PSEN1, PSEN2, PSMB10, PSMB2, PSMB5, PSMB7, PSMB8, PSMB9, PSMC4, PSMD7, PSPH, PTCD2, PTCH1, PTCRA, PTEN, PTGDR2, PTGER4, PTGS2, PTPN11, PTPN5, PTPRC, PTPRR, PTTG1, PTTG2, PUM1, PURA, PVR, PVRIG, PYCARD, PYCR1, PYCR2, PYCR3, RAB7A, RAC1, RAC2, RAC3, RAD21, RAD50, RAD51, RAD51C, RAD52, RAF1, RAG1, RANBP2, RASA4, RASAL1, RASGRF1, RASGRF2, RASGRP1, RASGRP2, RB1, RBL2, RBP4, RBX1, REL, RELA, RELB, RELN, REN, REPS1, RET, RFC3, RFC4, RGMB, RHOA, RHOB, RICTOR, RIGI, RIMKLA, RIMKLB, RIN1, RIPK1, RIPK2, RIPK3, RNF43, RNLS, ROBO4, ROCK1, ROPN1, ROR2, RORA, RORC, RPA3, RPL23, RPL7A, RPLP0, RPS27A, RPS6, RPS6KA5, RPS6KA6, RPS6KB1, RPTOR, RRAD, RRAS2, RRM2, RSAD2, RUNX1, RUNX1T1, RUNX3, RXRG, RYBP, S100A7, S100A8, S100A9, S100B, SAA1, SAMD9, SAMSN1, SBNO2, SDHA, SELE, SELENOK, SELL, SELPLG, SEMG1, SERINC1, SERINC2, SERINC3, SERINC5, SERPINA1, SERPINB2, SERPING1, SERPINH1, SETBP1, SETD2, SF3A1, SF3B1, SFN, SFRP1, SFRP2, SFRP4, SFXN1, SGK1, SGK2, SH2B2, SH2D1B, SHC1, SHC2, SHC3, SHC4, SIGIRR, SIGLEC1, SIGLEC5, SIGLEC8, SIN3A, SIRPA, SIRPB2, SIRT4, SIX1, SKP1, SKP2, SLAMF1, SLAMF6, SLAMF7, SLC11A1, SLC16A1, SLC16A2, SLC1A5, SLC25A1, SLC2A1, SLC39A6, SLC7A5, SMAD2, SMAD3, SMAD4, SMAD5, SMAD9, SMAP1, SMARCA4, SMARCB1, SMC1A, SMC1B, SMC3, SMO, SMPD3, SNAI1, SNAI2, SNCA, SOCS1, SOCS2, SOCS3, SOD1, SOD2, SOS1, SOS2, SOST, SOX10, SOX11, SOX17, SOX2, SOX9, SP1, SPA17, SPACA3, SPIB, SPN, SPOP, SPP1, SPRED1, SPRY1, SPRY2, SPRY4, SRD5A2, SREBF1, SRP54, SRR, SRSF2, SSX1, SSX4, ST6GAL1, STAG2, STAT1, STAT2, STAT3, STAT4, STAT5B, STAT6, STC1, STING1, STK11, STK11IP, STMN1, SUV39H2, SYCP1, SYK, SYT17, TAB1, TACSTD2, TAF3, TAL1, TANK, TAP1, TAP2, TAPBP, TAPBPL, TARP, TBC1D10B, TBK1, TBL1XR1, TBP, TBX21, TBXAS1, TCF3, TCF7, TCF7L1, TCL1A, TCL1B, TDO2, TECR, TERT, TET2, TFDP1, TFE3, TFEB, TFRC, TGFB1, TGFB2, TGFB3, TGFBR1, TGFBR2, THBD, THBS1, THBS4, THEM4, THY1, TIAM1, TICAM1, TICAM2, TIE1, TIGIT, TIRAP, TLK2, TLR1, TLR10, TLR2, TLR3, TLR4, TLR5, TLR6, TLR7, TLR8, TLR9, TLX1, TMEFF2, TMEM140, TMEM163, TMEM45B, TMPRSS2, TMUB2, TNC, TNF, TNFAIP3, TNFAIP6, TNFRSF10A, TNFRSF10B, TNFRSF10D, TNFRSF11A, TNFRSF11B, TNFRSF12A, TNFRSF13B, TNFRSF13C, TNFRSF14, TNFRSF17, TNFRSF18, TNFRSF1A, TNFRSF1B, TNFRSF25, TNFRSF8, TNFSF10, TNFSF12, TNFSF13, TNFSF13B, TNFSF14, TNFSF15, TNFSF18, TNFSF4, TNFSF8, TNFSF9, TNKS, TNN, TNR, TOLLIP, TOP2A, TOX, TP53, TP73, TPI1, TPM1, TPM4, TPO, TPR, TPSB2, TPTE, TRAF1, TRAF2, TRAF3, TRAF6, TRAF7, TREM1, TREM2, TRIM21, TSC1, TSHR, TSLP, TSPAN7, TTK, TTR, TUBB, TWF1, TWIST1, TWIST2, TXK, TXN2, TXNIP, TYK2, TYMP, TYMS, U2AF1, UBA7, UBB, UBC, UBE2C, UBE2T, ULBP2, UQCR10, UQCR11, UQCRQ, USP9Y, UTY, VCAM1, VCAN, VEGFA, VEGFB, VHL, VSIR, VTCN1, WDR76, WEE1, WIF1, WIPF1, WNT10A, WNT10B, WNT16, WNT2, WNT2B, WNT3, WNT3A, WNT4, WNT5A, WNT5B, WNT6, WNT7A, WNT7B, WRN, XCL2, XCR1, XPA, XRCC4, YTHDF2, ZBTB16, ZBTB20, ZC3H12A, ZEB1, ZEB2, ZIC2, ZNF205
